Gene lists read by software from the paper's tables and supplementary files (Rummagene). Names were converted to human gene symbols, whatever the organism studied; row order is not kept.

Genes (13): CDKN2B, EGFR, GALNT6, HBEGF, HEATR3, JAK1, MDM4, PHLDB1, PICK1, RAVER2, RTEL1, TERT, TREH
Column: ddae168.nxml-Table_1-Gene; supplementary_tables_ddae168.xlsx-S7-Gene

Genes (5): CEP192, D2HGDH, FAIM, HBEGF, SLC8A1
Column: ddae168.nxml-Table_4-Gene_Protein

Genes (1929): AACS, AAK1, AAMDC, AARS1, AARS2, ABAT, ABCA5, ABCB8, ABCB9, ABCC1, ABCC8, ABCD3, ABCG2, ABHD10, ABHD11, ABHD12, ABHD16A, ABL1, ABLIM1, ABRACL, ACAA2, ACAD9, ACADM, ACADS, ACADSB, ACADVL, ACAN, ACAP2, ACAT2, ACE, ACO1, ACOT1, ACOT11, ACOT13, ACOT2, ACOT4, ACOT7, ACOT8, ACOX2, ACOX3, ACP1, ACSF3, ACSL1, ACSL6, ACSS1, ACSS3, ACTN1, ACTN2, ACTR1A, ACTR1B, ACY3, ACYP1, ADA, ADAM10, ADAM15, ADAM23, ADAR, ADCK1, ADCY1, ADCY3, ADCY9, ADD1, ADD2, ADH5, ADHFE1, ADI1, ADIRF, ADK, ADO, ADPGK, ADPRHL1, ADRA1A, ADSL, ADSS1, ADSS2, AFAP1, AFAP1L2, AFDN, AGL, AGMAT, AGPAT3, AGPAT4, AGRN, AGT, AHNAK2, AHSA1, AHSG, AIF1L, AIFM3, AK3, AK4, AK5, AKAP1, AKAP12, AKAP19, AKAP5, AKAP8, AKR1A1, AKR1C1, AKR1C3, AKR7A2, AKR7A3, AKT3, ALAD, ALCAM, ALDH16A1, ALDH18A1, ALDH1A3, ALDH1B1, ALDH1L1, ALDH2, ALDH3A2, ALDH5A1, ALDH6A1, ALDH7A1, ALDH9A1, ALG1, ALG11, ALG5, ALKBH4, ALKBH7, ALPL, AMACR, AMDHD2, AMPD2, AMPD3, AMPH, AMZ2, ANGEL1, ANKMY2, ANKRD29, ANO5, ANO6, ANXA11, ANXA2, ANXA3, ANXA4, ANXA5, ANXA6, AP3D1, AP5M1, APBA1, APIP, APMAP, APOL2, APPL1, APPL2, APRT, ARB2A, ARF4, ARHGAP1, ARHGAP21, ARHGAP25, ARHGAP39, ARHGAP44, ARHGDIB, ARHGEF10, ARHGEF37, ARL3, ARL6, ARMC10, ARNT2, ARPIN, ARRB2, ARSA, ARSB, ART3, ARVCF, AS3MT, ASAH1, ASAP2, ASL, ASNS, ASPA, ASPH, ASPHD1, ASRGL1, ASS1, ATE1, ATG3, ATG4B, ATG7, ATIC, ATL3, ATOX1, ATP13A1, ATP13A2, ATP1B3, ATP23, ATP2B4, ATP5PO, ATP8A1, ATPAF2, ATXN3, AUH, AVEN, AVL9, B3GAT3, B3GLCT, BAIAP2, BAIAP3, BBOX1, BCAN, BCAT1, BCKDHA, BCL2L13, BDH1, BDH2, BEGAIN, BHMT, BICD2, BID, BIN1, BKGD, BLOC1S2, BLVRA, BLVRB, BMERB1, BNIP1, BNIP3, BOLA1, BORCS5, BORCS7, BPHL, BPNT1, BTD, BTN3A3, C11orf96, C15orf40, C17orf100, C19orf12, C19orf53, C1QBP, C2CD2, C2CD2L, C2orf69, C2orf72, C3orf18, CA2, CA4, CA8, CAB39L, CACNA2D1, CACNA2D2, CACNA2D3, CACNB3, CADM1, CADPS, CADPS2, CALCOCO1, CALU, CAMK1G, CAMK2D, CAMK4, CAMKK1, CAMKK2, CAMLG, CAND1, CAND2, CANX, CAP2, CAPG, CAPN2, CAPN5, CAPN7, CARHSP1, CARM1, CARMIL1, CARS1, CARS2, CASP9, CAST, CAT, CBR3, CCDC124, CCDC127, CCDC32, CCDC50, CCDC85A, CCDC88A, CCDC9, CCDC90B, CCDC91, CCDC92, CCDC93, CCS, CCZ1B, CD109, CD14, CD151, CD200, CD274, CD2AP, CD38, CD46, CD55, CD82, CDA, CDC16, CDC37L1, CDC42BPB, CDH13, CDH6, CDK18, CDS2, CENPV, CEP170B, CEP41, CERS1, CERS4, CFAP410, CFDP1, CFHR1, CFL1, CFL2, CHCHD2, CHCHD6, CHGB, CHID1, CHKB, CHL1, CHMP1A, CHMP3, CHMP4A, CHMP7, CHN2, CHORDC1, CIAPIN1, CISD1, CISD2, CKAP5, CKB, CLASP1, CLCC1, CLGN, CLIC1, CLYBL, CMBL, CMC2, CMPK1, CNDP1, CNDP2, CNN2, CNN3, CNNM1, CNNM2, CNOT12, CNPY2, CNPY4, CNRIP1, CNTN2, CNTN3, CNTN5, CNTNAP2, CNTNAP4, COA1, COA4, COA7, COG7, COL18A1, COLGALT2, COMT, COMTD1, COPS7B, COQ10A, COQ3, COQ6, COQ7, COQ9, CORO1C, CORO2A, CORO7, COX11, COX15, COX20, COX7A1, COX7A2L, CPE, CPM, CPNE1, CPNE2, CPNE3, CPNE4, CPNE7, CPNE8, CPOX, CPS1, CPT1A, CPT1C, CPT2, CPVL, CRABP1, CRACDL, CRAT, CRELD2, CRIP1, CRMP1, CRPPA, CRTAC1, CRYAB, CRYL1, CRYM, CRYZ, CRYZL1, CSDC2, CSE1L, CSPG4, CSTB, CTBS, CTNNAL1, CTNND1, CTNND2, CTPS1, CTSB, CTSZ, CTTNBP2NL, CUL9, CUTA, CWC27, CWF19L1, CYB561, CYB5A, CYB5R1, CYB5R3, CYBC1, CYBRD1, CYGB, CYP46A1, CYP4F11, CYP4X1, CYP7B1, CZIB, D2HGDH, DAAM1, DAGLB, DARS2, DBNL, DBR1, DCAF6, DCAKD, DCC, DCPS, DCUN1D1, DCUN1D2, DCXR, DDAH1, DDAH2, DDHD1, DDHD2, DDT, DDX18, DDX42, DDX5, DECR1, DECR2, DENND1A, DENND4C, DENND5B, DEPDC5, DEPTOR, DGKA, DGKB, DGKQ, DGLUCY, DHODH, DHRS1, DHRS4, DHRS7, DHRS7B, DHTKD1, DHX36, DIAPH1, DIP2A, DIS3L2, DISP2, DKK3, DLD, DLG1, DLGAP2, DLST, DMXL1, DNAAF10, DNAAF9, DNAJB1, DNAJB4, DNAJC11, DNAJC13, DNAJC30, DNAJC8, DNAL1, DNM1, DNM3, DNPH1, DOC2A, DOCK5, DOCK7, DOCK9, DPAGT1, DPCD, DPH1, DPP10, DPP3, DPP7, DPYSL3, DPYSL4, DPYSL5, DTNA, DTNB, DUS2, DUSP19, DUSP23, DUSP3, DUT, DYNC1LI1, EARS2, ECH1, ECHDC1, ECHS1, ECI2, EEF1AKMT1, EEFSEC, EFEMP1, EFHD1, EFHD2, EFL1, EFNA3, EFNB3, EFR3A, EGFR, EHD1, EHD4, EI24, EIF2AK4, EIF2B5, ELAPOR1, ELMOD1, ELP1, ELP2, ELP3, EMB, EMC1, EMILIN2, EML1, EML2, EML4, EML6, ENDOD1, ENDOG, ENO1, ENPP4, ENPP6, ENTPD2, ENTPD3, EOGT, EPB41, EPB41L2, EPB41L3, EPDR1, EPHB2, EPHX1, EPHX2, EPM2A, EPN2, EPRS1, EPS8L2, ERAP1, ERC1, ERC2, ERGIC1, ERICH3, ERICH5, ERLIN1, ESD, ESYT2, ETFA, ETFDH, ETFRF1, ETNPPL, EVI5L, EXOC6, EXOG, F13A1, FAAH, FABP1, FABP3, FABP6, FAF1, FAHD2B, FAIM, FAIM2, FAM107B, FAM114A2, FAM120B, FAM151B, FAM162B, FAM171A1, FAM171A2, FAM177A1, FAM185A, FAM221A, FAM81A, FAM91A1, FARP1, FARP2, FARSB, FASTKD4, FASTKD5, FBLN7, FBP1, FBXL18, FBXO2, FBXO3, FBXO6, FDPS, FDX2, FDXR, FECH, FER, FGD4, FGF1, FGGY, FHIP2B, FKBP1A, FKBP5, FLCN, FLNB, FLOT2, FMN2, FMNL2, FN3K, FN3KRP, FNBP1, FNDC3A, FOLH1, FOXRED1, FPGT, FRRS1L, FSCN1, FSD1L, FTO, FUCA2, FXN, GAA, GABRB1, GAD2, GAK, GALC, GALK1, GALK2, GALM, GALNS, GALT, GAMT, GANAB, GAP43, GAPDH, GARS1, GART, GAS7, GATD1, GBA2, GC, GCA, GCDH, GCLM, GCSH, GDA, GDAP1, GDI2, GDPD1, GDPGP1, GFM1, GFM2, GFPT1, GFRA1, GFUS, GGA3, GGCT, GGH, GGT5, GIMAP4, GIPC1, GLB1, GLG1, GLIPR2, GLO1, GLRX, GLRX3, GLRX5, GLS, GLS2, GLTP, GMFB, GMPPB, GMPR, GMPR2, GMPS, GNA11, GNA12, GNAQ, GNAZ, GNG12, GNG4, GNG7, GNG8, GNL3, GNPAT, GNPDA1, GOLGA3, GOPC, GOT2, GPAT3, GPC5, GPCPD1, GPD1L, GPNMB, GPR180, GPR37, GPR37L1, GPRIN3, GPSM1, GPT, GPX1, GPX4, GRAMD2B, GRID1, GRK3, GRK5, GRWD1, GSDME, GSN, GSPT1, GSR, GSS, GSTM1, GSTM2, GSTM3, GSTM5, GSTP1, GSTT2B, GSTZ1, GTPBP10, GUF1, GYG1, GYS1, H1-10, H1-2, H1-3, H6PD, HAAO, HACD2, HACE1, HACL1, HACL2, HAGH, HARS1, HARS2, HBG1, HBG2, HCLS1, HDDC2, HDDC3, HDGF, HDHD2, HDHD3, HDHD5, HEBP1, HEBP2, HECTD4, HERC1, HEXA, HEXB, HGH1, HHATL, HIBADH, HID1, HIGD1A, HINT1, HINT2, HINT3, HK1, HLA-A, HLA-B, HLA-E, HLCS, HMBS, HMGCL, HMGCLL1, HMGN1, HOMER2, HOOK1, HOPX, HPCA, HPCAL4, HRAS, HRG, HS1BP3, HSD17B11, HSD17B4, HSD17B7, HSDL2, HSP90B1, HSPA12A, HSPA13, HSPA1B, HSPA1L, HSPA4, HSPG2, HTATIP2, HTR1A, HTT, HYI, IAH1, IARS2, IBA57, ICA1, ICA1L, ICAM1, IDH1, IDH2, IDNK, IDUA, IFI30, IFIT2, IFIT5, IFT27, IGF2R, IGFBP2, IGFBP7, IGLON5, IGSF21, IL16, ILDR2, IMPA1, INA, INPP4A, INPP4B, INPP5A, IPO5, IQCB1, IQGAP1, IQSEC1, IRAG1, ISCU, ISLR, ISLR2, ISOC1, ISOC2, IST1, ISYNA1, ITGA1, ITGA2, ITGA6, ITGAM, ITGB2, ITGB5, ITM2C, ITPA, ITPK1, ITPR1, IVD, JAKMIP1, JAKMIP3, JAM2, JMJD7, JUP, KALRN, KANK2, KANK3, KATNAL1, KBTBD11, KBTBD3, KCNJ9, KCNN3, KCNQ2, KCTD10, KCTD21, KCTD8, KDSR, KHDRBS2, KHK, KIAA0513, KIAA1549, KIF21B, KIF3A, KIFBP, KLHDC9, KYAT1, KYAT3, L3HYPDH, LACTB, LAMA1, LAMC1, LANCL1, LANCL2, LARS1, LARS2, LBP, LCLAT1, LCMT1, LDAH, LEMD2, LETMD1, LGALS1, LGALS3, LGALS8, LIAS, LIG3, LIMK1, LIN7A, LIN7B, LIPT2, LLGL1, LLGL2, LMAN1, LMBRD1, LMBRD2, LMNB1, LMTK1, LNPEP, LNPK, LONP1, LONRF2, LPCAT1, LPCAT2, LPIN1, LRBA, LRIG1, LRP1B, LRPAP1, LRPPRC, LRRC20, LRRC40, LRRC47, LRRC57, LRRC8A, LRRC8C, LRRFIP1, LSM1, LSM6, LSP1, LSS, LUZP1, LXN, LYN, LYNX1, LYPLAL1, LYRM2, LYRM4, LYRM9, LYSMD1, LYSMD2, LYZ, LZTFL1, M6PR, MACF1, MACROD2, MACROH2A2, MADD, MAN2B1, MAN2B2, MAN2C1, MANF, MAP1LC3A, MAP1S, MAP2K5, MAP2K7, MAP6, MAPK10, MAPK3, MAPRE1, MAPRE3, MB21D2, MBLAC2, MBOAT7, MCC, MCCC1, MCF2L, MCTP1, MCUR1, MDP1, ME1, ME2, ME3, MECR, MEGF9, MELTF, MERTK, MESD, METTL13, METTL26, METTL3, MFF, MFSD11, MFSD6, MGARP, MGLL, MGMT, MGST1, MGST2, MGST3, MIA2, MIA3, MICAL1, MICAL3, MICU3, MIF, MIMS1, MIMS2, MINDY1, MIPEP, MISO1, MIX23, MKRN1, MKRN2, MLC1, MLEC, MLF1, MLIP, MLYCD, MMAA, MMAB, MMS19, MNDA, MOBP, MOCS1, MOCS2, MON1B, MOXD1, MPI, MPP3, MPP7, MPRIP, MPST, MPZ, MRAS, MRE11, MRGPRF, MRI1, MRM3, MRPL1, MRPL10, MRPL54, MRPS27, MRPS31, MRS2, MSH3, MSMO1, MSTO1, MT1G, MTARC1, MTARC2, MTFMT, MTHFD1, MTHFD1L, MTHFR, MTHFS, MTIF3, MTPAP, MTRF1L, MTRR, MTSS2, MTX3, MVD, MVK, MVP, MX1, MXRA7, MYCBP, MYDGF, MYH10, MYH14, MYH9, MYO1B, MYO5A, MYO6, MYOM2, NAA80, NAAA, NADK2, NAGA, NAGK, NANS, NAP1L4, NAPA, NAPB, NAPRT, NARS2, NAV1, NAXD, NCALD, NCAM1, NCAN, NCEH1, NCOA7, NDRG1, NDRG4, NDUFA6, NDUFAF1, NDUFAF2, NDUFAF5, NDUFAF6, NDUFAF7, NDUFB9, NECAB1, NECAB2, NECTIN1, NEDD4L, NEDD8, NEK1, NENF, NFU1, NFX1, NFXL1, NGEF, NHERF2, NHLRC2, NIBAN2, NID1, NID2, NIF3L1, NINJ2, NIPA1, NIPSNAP1, NIPSNAP2, NIPSNAP3A, NIPSNAP3B, NIT1, NIT2, NKIRAS1, NLN, NLRX1, NME1, NME2, NME7, NMNAT3, NMRAL1, NMRK1, NMT2, NOLC1, NOP56, NPEPL1, NPEPPS, NPM2, NQO1, NQO2, NRAS, NRBP2, NRDC, NRIP2, NRP1, NSUN2, NT5C, NT5C1A, NT5C2, NT5C3A, NT5C3B, NT5DC1, NT5DC2, NT5DC3, NT5E, NTM, NTPCR, NUAK1, NUB1, NUBP2, NUBPL, NUCB2, NUDC, NUDCD1, NUDCD2, NUDCD3, NUDT12, NUDT14, NUDT16, NUDT19, NUDT2, NUDT3, NUDT5, NUDT6, NUMB, NUP210, NUP50, NUP93, ODR4, OGFR, OLA1, OMG, OPA1, OPA3, OPALIN, OPCML, OPLAH, OPTN, ORC4, OSBP2, OSBPL8, OSGEP, OXLD1, OXNAD1, OXR1, OXSR1, P2RX7, P4HB, PAAF1, PACS1, PACSIN1, PACSIN2, PACSIN3, PAG1, PAICS, PAK1, PALD1, PALM, PALM3, PALS2, PANK2, PANK4, PANX1, PARL, PARS2, PAWR, PBLD, PBXIP1, PC, PCBD1, PCK2, PCLO, PCM1, PCMT1, PCNT, PCYOX1, PCYOX1L, PCYT1A, PDCD4, PDCD6IP, PDE12, PDE1A, PDE1B, PDE1C, PDE2A, PDE4B, PDE4C, PDF, PDHX, PDIA3, PDIA4, PDK1, PDK2, PDLIM1, PDLIM2, PDLIM4, PDLIM5, PDPR, PEAK1, PEF1, PELO, PENK, PEPD, PEX14, PEX5L, PFAS, PFKL, PFKM, PFKP, PGAM2, PGD, PGM1, PGM2, PGM2L1, PGM3, PGP, PGS1, PHGDH, PHLDA3, PHYH, PHYHD1, PHYHIP, PHYKPL, PI16, PICK1, PIP4K2C, PIP5KL1, PISD, PITPNB, PITPNC1, PITPNM3, PITRM1, PLA2G4C, PLCB1, PLCB3, PLCD1, PLCD3, PLCG1, PLCH2, PLCL1, PLCXD3, PLD1, PLD2, PLEC, PLEKHA1, PLEKHA2, PLEKHA5, PLEKHA6, PLEKHB1, PLEKHM2, PLGRKT, PLIN3, PLIN4, PLPBP, PLPP3, PLPP6, PLS1, PLSCR1, PLXNA1, PLXNA2, PLXNA4, PLXNB2, PLXND1, PMM2, PMPCA, PMPCB, PMVK, PNMA2, PNP, PNPLA7, PNPO, PNPT1, POGLUT1, POGLUT3, POLR2M, PON1, PON2, POR, PPA1, PPAT, PPFIA2, PPFIA4, PPFIBP1, PPID, PPIE, PPIH, PPIL1, PPIL3, PPL, PPM1F, PPM1J, PPM1K, PPOX, PPP1R14C, PPP1R16A, PPP1R21, PPP1R37, PPP1R7, PPP2R2A, PPP2R5A, PPP2R5B, PPP2R5C, PPP3CC, PPTC7, PRDX1, PRDX2, PRDX5, PREP, PREX1, PRKAG1, PRKAR2A, PRKCB, PRKCD, PRKN, PRODH, PRORP, PRTFDC1, PRUNE2, PRXL2B, PSAT1, PSEN1, PSMB4, PSMD5, PSMD9, PSMF1, PSMG1, PSPH, PTCD1, PTGR1, PTGR2, PTGR3, PTK2B, PTPMT1, PTPN1, PTPN18, PTPRA, PTPRJ, PTPRK, PVR, PXK, PXN, PYCR3, PYGB, PYGM, QARS1, QDPR, QNG1, QPRT, QRSL1, QTMAN, RAB18, RAB23, RAB24, RAB27A, RAB27B, RAB29, RAB37, RAB3B, RAB3C, RAB3D, RAB3GAP2, RAB3IP, RAB4B, RAB5A, RAB5B, RAB5C, RAB8A, RAB8B, RABEP1, RABEPK, RABGGTA, RABL2A, RAF1, RALB, RAP1GAP, RAP1GAP2, RAPH1, RARRES2, RARS1, RASA1, RASA2, RASA3, RASA4B, RASAL1, RASGRF1, RASGRF2, RBBP9, RBMXL1, RBP1, RBP7, RCAN1, RCHY1, RCN1, RCSD1, RDH11, RDX, RECQL, REEP6, RELCH, RELL1, RELL2, REPS1, RETREG2, REXO2, RFK, RFT1, RFTN1, RGMA, RGS12, RGS6, RHBDF1, RHOQ, RHPN2, RIC8A, RIDA, RIGI, RIMOC1, RIMS2, RIN1, RINT1, RIPK2, RLBP1, RMC1, RMDN1, RMDN2, RMDN3, RMND1, RNASET2, RNF123, RNF141, RNH1, RNPEP, ROCK1, ROCK2, RPA1, RPA2, RPE, RPH3A, RPL13, RPS6KA1, RPS6KC1, RRAS2, RRM1, RRM2B, RRP12, RSU1, RTCA, RTF2, RTN1, RUVBL1, RWDD1, RWDD2B, RYR2, S100A13, S100A4, S100B, SACM1L, SAMD4A, SAMM50, SARDH, SARM1, SARS1, SARS2, SART3, SAT2, SCAI, SCAMP1, SCAMP5, SCAPER, SCARF1, SCCPDH, SCFD2, SCG2, SCGN, SCIN, SCLY, SCN4B, SCRG1, SCRIB, SCRN1, SCRN2, SCRN3, SCYL1, SCYL2, SDC4, SDHA, SDHAF3, SDHAF4, SDR39U1, SEC14L2, SEC14L3, SEC23A, SEC23B, SEC23IP, SEC24C, SELENBP1, SELENOO, SEMA4A, SEMA7A, SENP8, SEPTIN3, SEPTIN4, SEPTIN9, SERAC1, SERGEF, SERPINB1, SERPINB9, SERPINF1, SESTD1, SFXN3, SFXN4, SFXN5, SGIP1, SGTA, SGTB, SH3BGRL2, SH3GL1, SH3GL2, SH3PXD2A, SH3PXD2B, SHD, SHMT1, SHPK, SIDT1, SIK3, SIRAL1, SIRPA, SIRT5, SKIC2, SKIC3, SKIC8, SLC13A5, SLC14A1, SLC15A2, SLC16A1, SLC16A7, SLC17A6, SLC1A1, SLC1A4, SLC22A23, SLC24A2, SLC25A10, SLC25A12, SLC25A13, SLC25A19, SLC25A22, SLC25A24, SLC25A27, SLC25A32, SLC25A40, SLC27A2, SLC27A4, SLC2A11, SLC2A5, SLC30A9, SLC33A1, SLC39A12, SLC41A3, SLC44A2, SLC4A4, SLC4A8, SLC5A6, SLC60A1, SLC6A11, SLC6A12, SLC6A17, SLC6A7, SLC7A11, SLC7A2, SLC7A5, SLC7A8, SLC9B2, SLK, SMG6, SMIM12, SMPD3, SMUG1, SMYD5, SNAP47, SNAP91, SNCG, SND1, SNF8, SNPH, SNTB1, SNUPN, SNX19, SNX27, SNX30, SNX32, SNX4, SNX6, SNX9, SOAT1, SOD3, SORBS1, SORBS3, SORD, SPAG7, SPATA2, SPATA20, SPECC1, SPR, SPRYD4, SPTB, SQOR, SRA1, SRGAP3, SRI, SRR, SRSF9, SRXN1, SSB, SSBP1, SSH1, SSTR2, STAM2, STARD5, STAT6, STAU1, STBD1, STEAP2, STIM1, STING1, STK24, STK32C, STK39, STMN2, STMN4, STOM, STON2, STUM, STX17, STX1A, STX2, STX4, STX6, STX7, STX8, STXBP5L, STXBP6, SUCLG1, SUCLG2, SULT1A1, SUN2, SURF1, SUSD2, SUSD5, SWAP70, SYN2, SYN3, SYNE1, SYNJ1, SYNJ2, SYNM, SYNPO2, SYNPR, SYT13, SYTL2, TAFA5, TALDO1, TAMM41, TANGO2, TAOK3, TAPT1, TARS1, TARS3, TATDN1, TATDN3, TAX1BP1, TAX1BP3, TBC1D1, TBC1D10A, TBC1D13, TBC1D15, TBC1D17, TBC1D4, TBC1D5, TBCA, TBCD, TCP11L1, TECPR1, TECPR2, TEFM, TENM4, TERF2IP, TESC, TEX264, TFAM, TFB1M, TFG, TGM2, TGOLN2, THBS4, THEM4, THEM6, THEMIS, THG1L, THNSL1, THNSL2, THOP1, THRAP3, THSD7A, THTPA, THUMPD1, THUMPD3, TIAM2, TIGAR, TIMCC, TIMM21, TIMM9, TIPRL, TKT, TLN2, TMA7, TMCC2, TMED5, TMEM106B, TMEM109, TMEM119, TMEM120A, TMEM120B, TMEM132E, TMEM141, TMEM160, TMEM177, TMEM230, TMEM231, TMEM245, TMEM25, TMEM266, TMEM33, TMEM38A, TMEM43, TMEM51, TMEM65, TMEM70, TMT1B, TMTC4, TMX3, TMX4, TNC, TNFAIP2, TNS3, TOM1, TOM1L2, TOMM34, TOMM70, TOR1A, TOR1AIP1, TOR1AIP2, TOR1B, TP53I3, TPBG, TPD52, TPD52L1, TPD52L2, TPMT, TPP2, TPPP, TPPP3, TPRG1L, TRAF3, TRAF6, TRAP1, TRAPPC4, TRAPPC8, TREX1, TRIM2, TRIM25, TRIM36, TRIM4, TRIM65, TRMT61B, TRMU, TRNT1, TRPM3, TRPT1, TRPV2, TSFM, TSLIG3C, TSPAN14, TSPAN15, TSPAN9, TSPYL5, TST, TSTD1, TTC19, TTC38, TTC39B, TTC5, TTLL12, TTYH3, TUB, TUBA8, TWF2, TXN, TXN2, TXNDC17, TXNDC5, TXNL4A, TXNRD1, TYW5, UAP1L1, UBA2, UBASH3B, UBE3B, UBQLN4, UBR7, UBXN2B, UCHL3, UFL1, UGDH, UGGT1, ULK3, UMPS, UNC13C, UNC45A, UNC5A, UQCC6, UQCR10, UROD, UROS, USP39, USP47, USP8, UVRAG, VAMP1, VAMP5, VAPB, VARS2, VAT1, VAT1L, VCAN, VIPAS39, VKORC1, VPS13C, VPS33B, VPS36, VPS50, VSNL1, VSTM2A, VTA1, VWA5A, VWA7, VWA8, WARS2, WASHC2C, WASHC4, WBP2, WDFY1, WDR17, WDR37, WDR45B, WDR47, WDSUB1, WFS1, WIPF3, WIPI1, WIPI2, WWOX, XPNPEP1, XRCC6, XYLB, YEATS4, YOD1, YWHAH, ZC2HC1A, ZC3H7A, ZC3HAV1, ZFYVE1, ZMPSTE24, ZZEF1
Column: supplementary_tables_ddae168.xlsx-S3-Protein

Genes (29): ARFRP1, CBS, CDKN2A, CDKN2B, EGFR, GALNT6, GMEB2, HBEGF, HEATR3, IFT46, JAK1, LIME1, LMF1, MDM4, NDUFV3, PHLDB1, PICK1, POLR2F, RAVER2, RTEL1, SCAPER, SLC16A8, SLC2A4RG, STMN3, TERT, TMEM25, TREH, ZBTB4, ZGPAT
Column: supplementary_tables_ddae168.xlsx-S4-Gene

Genes (10): CEP192, FAIM, HEATR3, IFT46, LIME1, PHLDB1, PRPF6, RTEL1, SEC61G, SLC8A1
Column: supplementary_tables_ddae168.xlsx-S5-Gene

Genes (7): AKT3, D2HGDH, EFNB3, EGFR, ETFA, IDH1, PICK1
Column: supplementary_tables_ddae168.xlsx-S6-Protein

Genes (6): CEP192, FAIM, HEATR3, PHLDB1, RTEL1, SLC8A1
Column: supplementary_tables_ddae168.xlsx-S8-Gene

Genes (18): CDKN2B, CEP192, D2HGDH, EGFR, FAIM, GALNT6, HBEGF, HEATR3, IDH1, JAK1, MDM4, PHLDB1, PICK1, RAVER2, RTEL1, SLC8A1, TERT, TREH
Column: supplementary_tables_ddae168.xlsx-S10-Unnamed_0; supplementary_tables_ddae168.xlsx-S11-Gene; supplementary_tables_ddae168.xlsx-S23-Unnamed_3

Genes (5): CEP192, D2HGDH, FAIM, HBEGF, RTEL1
Column: supplementary_tables_ddae168.xlsx-S12-Gene

Genes (7): CDKN2B, EGFR, FAIM, GALNT6, HBEGF, IDH1, SLC8A1
Column: supplementary_tables_ddae168.xlsx-S13-Gene

Genes (5): EGFR, HBEGF, IDH1, JAK1, TERT
Column: supplementary_tables_ddae168.xlsx-S15-Gene

Genes (8): CDKN2B, EGFR, HBEGF, IDH1, JAK1, MDM4, PICK1, TERT
Column: supplementary_tables_ddae168.xlsx-S16-Gene

Paper: PMC11780873 (part 1 of 2)
